Paper: PMC12202500 (part 3 of 4)
Gene lists read by software from the paper's tables and supplementary files (Rummagene). Names were converted to human gene symbols, whatever the organism studied; row order is not kept.

Column: 43018_2025_963_MOESM14_ESM.xlsx-ED_Fig_3i_ref_markergenesetl-Pozniak_Neural_Crest_like
Genes (660): BPNT2, TRIP12, CGGBP1, CREB3L2, COL15A1, NF1, PAQR8, SNRNP70, UVSSA, SEC31A, TMEM87B, COL8A1, ABHD2, PON2, AMOTL1, ZFP36L2, TANC1, UBA1, ERLEC1, COPA, GULP1, ZYX, JAG1, FLNB, USP4, ITGA6, TRPS1, ATP2B1, ITGB3, LYPD1, TGOLN2, PLXNA3, SRGAP2, PLAT, PARP4, ADAM17, SLC38A10, ABL2, TIMP3, LGALS3BP, CDH2, SEC24D, USP34, ADAM23, CHD9, CEBPB, STX16, GPC1, MEF2C, LMNA, SDF4, BMP8B, FURIN, CDH19, RBMS1, SPARC, ARHGAP5, CLIC4, ADARB1, FRMD4A, ACSL3, NFIC, TPM1, CEP350, PLPP5, SPCS3, SCRG1, SRGN, EIF4G3, CELF1, TUSC3, PCDH9, LMAN1, SMC4, TXLNA, GPR155, MSL1, COL6A1, ANKRD11, TGFBI, PDLIM5, ARHGEF2, MCL1, TNC, EIF4G1, PLXNB2, CLTC, BCAP29, SSR1, PRCP, SLC20A2, IFI6, PSAP, SEMA3A, PLEC, CEMIP2, PRSS23, RND3, HSPA5, ITPR3, DNAJB9, ITGA3, CCNL2, LMO4, MCAM, BACH1, OLFML3, LAMA4, CREB5, SH3PXD2A, CKAP4, HOMER1, ENC1, DTX3L, ASPH, ITPR2, HLA-C, GABBR1, IFNAR1, STT3A, DNAJC10, EHD1, SELENON, DHCR24, KATNAL1, CD58, EIF3J, ATP1B3, KPNA6, PLCG2, CLASP1, BIRC6, FIGN, CNN3, DNMT1, SHC4, COL1A2, UBXN4, SERPINE2, FRMD6, GAA, GALNT2, ITGB1, NPTN, ACLY, MMP16, CAVIN3, BAZ1B, SYT11, CLSTN1, XBP1, CADM1, TYMP, RPN2, AGRN, DNAJB11, TMEM47, GLG1, SLC16A3, SMPD1, UBE2Z, DST, SEC61A1, STARD13, LSAMP, BTBD3, TIMP1, PCOLCE, S100A16, KDELR3, MANF, MOB1A, TUBB, LIMS1, ACTR2, TEAD1, NT5E, ACAP3, PMEPA1, GNG2, CMTM3, SLC43A3, DYNLT3, AEBP1, C1S, ECE1, PARP9, IFI44, CDC50A, ITPRID2, KDELR2, NUCB1, TEX261, VWA1, LAMC1, HSPA13, ZMPSTE24, DPY19L1, EIF4G2, EMC10, MOXD1, WIPF1, LAMB1, SHTN1, COL12A1, ENO1, SERPINH1, LAMP2, MBTPS1, DYNLL2, ARHGEF26, PTGFRN, CLDND1, FKBP10, SEMA3C, ZRANB2, ZBTB7A, CCN2, COL6A2, STT3B, GANAB, GNAI2, RGS16, CHST6, AKAP6, SREBF2, HYOU1, RCN3, SH3GLB1, TENT5A, IGFBP5, S1PR2, NAV1, MAN1A2, TGFBR2, MYDGF, ZFHX3, ITGA1, RBMS3, HS2ST1, UTRN, RNF19A, MACF1, ACTN4, AHNAK, S100A6, CD9, STAT1, PPM1M, GNB1, PPP1CB, NTM, PACSIN2, ITIH5, CTSC, DPYSL2, DNAJC3, GNG7, TIA1, MAF, FXYD5, PURB, ARHGEF12, MRPS6, AXL, PSD3, SH3BGRL3, EMILIN1, YWHAG, SRPX, NEDD9, SPATA13, PLOD1, PJA2, ROBO1, PLOD3, YAP1, NFE2L3, IQGAP1, NIBAN1, ST6GAL1, TTL, NFAT5, EHD2, CNP, NXPE3, ITIH6, WSB1, NES, SGCB, CD151, B2M, B4GALT6, PPFIBP1, SLFN5, ZNF148, ACVR1, PDIA4, DDR1, GFPT1, DBNDD1, CNIH3, NCKAP1, UGGT1, TRIM9, CD82, IER3, FLRT3, PREPL, LTBP1, GLS, FZD6, SDC3, MARCKS, ECM1, VRK2, HSP90B1, RRBP1, BIRC2, TMX4, CSNK1E, LPCAT2, PLAUR, DDX17, SGCE, ZCCHC24, MAGT1, NGFR, S100B, SHROOM4, SACS, ZBTB20, ITGB5, PAFAH1B2, COPB1, CAPN2, MRC2, ITGA2, VCAN, UBR4, CEP97, CDK6, ZBTB38, AKAP13, MMP14, DCBLD2, CAVIN1, LEF1, DCSTAMP, SURF4, SEC22B, EFS, TIMP2, LENG8, SKIL, IGSF3, COL9A3, HIVEP3, PHLDB1, AAK1, ITGB8, PPIB, CCPG1, CAPZA1, LRP1, SPRED1, SLC25A37, PRRX1, HDLBP, GRB10, ADGRE5, REEP3, APLP2, NRP2, MAPK6, AKAP11, CBFB, ELK4, ZNF827, SEMA3B, LTBP3, CYBRD1, PGM2L1, POGLUT3, P4HA2, EDEM3, UBA6, MFSD6, PLOD2, FNDC3A, DLC1, PPP1R18, UBXN2A, SLC4A7, EXT2, SFT2D2, ZC3H13, FREM2, RUNX1, THBS2, VMP1, SMG7, PARP14, TNRC6B, RPN1, SORCS1, C6orf62, FHOD1, ZC3HAV1, SDF2L1, IFI44L, ACOT7, SKI, XAF1, KIAA1755, EMC1, ADAMTS1, CD109, QSOX1, TSC22D1, TNFRSF19, DYNC1I2, CDCP1, LRP12, AGO2, S100A4, CCDC14, EXTL1, AFAP1L2, ACER3, SEL1L, MAN2B2, QKI, COL6A3, PIEZO1, LAMP1, HP1BP3, AGO3, MAGEC2, SHC1, CUX1, GOLIM4, SPATA6, ASAP2, COL18A1, COL16A1, POSTN, ESYT2, TPM4, TAOK1, NAB1, GNAS, IGFBP3, MAP4K4, APP, TACC1, NDRG1, NID1, IDS, SCARB2, ZDHHC20, CMTM6, TCF12, RTN4, MAP3K2, MYH9, KCNN4, CALR, SEMA3D, SH3KBP1, ENDOD1, FAM78B, PTPN14, TMEM132A, TANC2, PDGFA, NMT1, UHMK1, ROBO3, CHPF, CALU, RECQL, ARF4, CSPG4, P4HB, FLNA, FRMD8, WWTR1, HLA-B, MYLK, COL4A2, SPTBN1, HLA-A, GOLGA2, XYLT1, PHLDA2, RHOB, ANKRD10, TRAM1, FNDC3B, PTP4A1, TM9SF3, TUBB6, P4HA1, KMT2A, CAP1, PSMD1, CCND1, ALDH1A3, TOR1AIP2, FAM3C, JUND, RDX, MEF2A, MESD, SMURF2, PGM3, VEGFA, APOD, PRKACB, RCN2, SLC20A1, ARFGAP3, FSTL1, SH3BP5, STK17A, MICA, FKBP14, TRAM2, KCNMA1, RASSF8, PITPNB, ADGRG6, NCOR2, NUCB2, CDC42, FKBP9, ITGAV, PLPP1, LMF2, EHBP1, MYEF2, S100A10, PRICKLE2, COL4A1, NUP58, GLB1L, CC2D1A, KPNB1, ATP2B4, RCAN1, IL1RAP, ZMYM2, GNAI3, CPD, PRKAR1A, P3H1, SRSF11, A2M, ABCA1, SCN9A, USP53, RAB31, ENPP2, RBM5, MYL9, NUFIP2, BZW1, PEG10, PDIA6, RNF213, FADS2, CLCN3, JMJD1C, LPP, FN1, VGLL4, LOXL3, WDR82, TAPBP, MIA, PDIA3, TMEM45A, SPPL2A, TNFRSF12A, CD276, ELK3, LASP1, MGP, COL5A2, SERINC5, GAS7, NCAM1, SUN2, LGALS1, PSMD14, PTP4A2, RNASE1, MAP4, ROCK2, S100A11, HSPG2, UGDH, TMEM178B, IGFBP2, ANXA2, CTSZ, AIDA, WLS, RCN1, MAGED1, ACTN1, SLC22A17, SIPA1L2, PDLIM3, DAG1, HIF1A, PLEKHA4, SLC17A5, CANX, TFAP2C, SLC39A7, ARPC1B, EPRS1, MMP15, PAM, MYO9B, EMP1, CLEC11A, MICALL2, GOLM2, EXTL2, PTN, SLC5A3, CAMK2D, MAP1B, SCRN1, ITPRIPL2, C1R, SNX22, DDX5, TAGLN2, ANXA1, IFNGR2, CTSB, ATP13A3, SH2B3, PTPRZ1, PRNP, PKM, RRAS, KIRREL1, DLGAP4, RHOC, SQLE, TMEM248, GALNT7, YWHAZ, FCRLA, IQSEC1

Column: 43018_2025_963_MOESM14_ESM.xlsx-ED_Fig_3i_ref_markergenesetl-Pozniak_Patient_specific_A
Genes (1708): ZFYVE21, ZFTA, NTPCR, ZC3H18, SERPINF1, SRGAP2, SNAPC5, ITGB5, ODC1, TUBB2B, CXorf38, TIMCC, FBLN2, HSPA5, POLR1D, ZNF518A, ASAP2, C1orf21, SULT1A1, METTL26, NTMT1, PGAP6, FGD1, GIT1, ECHS1, GYG2, FGFR1, FUNDC1, IRF2BPL, SLC19A3, RCAN1, NBPF19, POLE4, ARL4C, GRAMD1A, MRPL9, LIMCH1, SFXN4, RPS2, SHROOM2, PPP2R5A, GSTZ1, GAA, HSP90AA1, EIF4A1, RIF1, WBP1L, ETHE1, MYO18A, C1orf35, XPO6, TENT5B, TRIO, ARSL, RPS6, FYB1, ZNF609, MZT2A, GRB10, LAMC1, RPA1, MICU1, YY1, COL11A2, KIF21A, DNAAF5, LDAF1, FAH, PDIA6, DERL2, DNAJC9, RPL10, ARPC4, NCBP2AS2, OBSCN, SMARCA1, HNRNPF, VEGFB, AKR1B1, DIPK1B, PHLDB2, CERS1, KIF1C, CCDC88C, LMAN2, WNK1, HNRNPH2, JPT2, BBLN, TSNAX, CARHSP1, VSIR, MED6, C1orf115, PRPF4, LAMB1, IKBKE, TMSB4X, ACIN1, MAPK9, WTIP, AKAP12, SYAP1, IGDCC3, IGF2BP1, EEF1E1, STK25, TRAP1, ZNF496, RRP1B, FKBP8, ERGIC1, DLG5, COMTD1, EIF4B, NLE1, NUCLEOLIN, COX4I1, TMEM223, PKDCC, NT5DC2, RBBP7, PLXNA1, GRK6, NDUFB8, GATAD2A, NXN, DMWD, GDF11, SURF2, GHITM, FCER1G, DUS1L, SEC23A, SLC19A1, ANP32E, MRPL34, YEATS4, PTGES3L, B4GALT7, SELENBP1, MIEF1, GSTP1, COA8, DENND2A, ITPK1, SYS1, VDAC1, CAMK1, KDM5B, CAD, APLP2, KIFBP, WWTR1, H1-10, PRRC2C, AIP, SALL1, ZNF511, PSIP1, P3H3, LDLRAD4, NR6A1, PLXND1, ZNF608, GANAB, PRPF40A, TMEM91, UBQLN4, PDCD7, ARHGAP22, CSNK2A2, HMGA1, FCGRT, M6PR, PHLDB1, G3BP2, ANKRD36C, MAPKAPK3, PLXDC1, DDAH2, NIP7, PDK4, L3MBTL4, RAB29, BORCS8, SMOX, RGS16, RPL15, AVPI1, IL6ST, AGBL5, PSMB6, E2F1, FARP1, KPNA2, ZNF524, LITAF, RPS11, PGLS, MCC, PRR14L, TPX2, PPP1R3C, IGFBP4, TIMM9, TRIM71, TRNP1, ECH1, PTPRF, FAT1, KLHDC4, ANTKMT, PHLDA3, PGAM2, PARP1, BAG5, NRBF2, NTHL1, SYNJ2BP, NHP2, TAF9, KCNH2, HNRNPAB, NSD1, FNDC5, PRICKLE1, COX7A2L, HOMER3, A2M, RGL2, CDT1, TRIB3, MRPL55, TRAPPC2L, MARK4, EFEMP2, TSR1, FMNL2, ITPRID2, AARSD1, TTC39C, SLC39A10, UBTD2, EPRS1, ENPP1, AGA, HDDC3, AIDA, PSMD7, CCDC57, CDC42EP5, BIN1, PLXNA2, FIBP, PAXX, ZBTB46, ITGB3, NOM1, ALDH1A3, EIF1AX, TPD52L1, IGF2R, CHMP2A, PHYKPL, MTPAP, DHRS2, SNCB, NUP210, EPAS1, B3GALNT2, RPL13A, BOD1L1, CIB2, CLPTM1L, SRRD, METTL9, RPL18A, TMEM203, KIF20B, GEMIN7, RPS4X, NCKAP5L, DHX32, AP1S1, DGKI, SS18L1, IDH2, EIF3E, TWNK, GLI3, PHGDH, CAPN15, DEF8, SEC23IP, SNW1, LOXL4, ARCN1, IWS1, TGFB1I1, NBEA, DDX42, PHB1, TSPAN14, ITGA4, CPNE8, PRDX4, MPRIP, ARPC5, MCFD2, SLC39A4, SRPK1, LAMB2, HEBP2, CDK12, FBL, ECI1, RNF214, SH3PXD2A, HMGXB4, PRKG2, SQSTM1, CFI, AP2A1, APRT, PTP4A1, PSMD8, GSPT2, FBXW5, SLC25A6, NNT, FAM20B, ARPC2, QDPR, SLC7A4, RABEP2, DGKH, SEMA3A, IRS1, AIMP2, ZNF43, COL9A3, ZNF8, LCTL, B4GALT1, TLCD3A, UTP3, ZNF579, OGA, CCR10, KPNA3, MOAP1, SULF2, ZEB1, LYRM7, RRP7A, ADRB1, SOD3, GYPC, SHMT2, SYNE2, FES, PGF, KXD1, FXYD3, RNASEH2C, PXDN, ERVK3-1, AMIGO2, MMS19, WNK2, SLF1, MAD2L1, ACTG1, DNAJC1, TK1, SDSL, MAP3K11, HTATSF1, PBX1, GON4L, STRBP, PPP2R3B, FNBP1, PPAT, NOL8, ARRB1, TBXAS1, LARP6, GRIPAP1, SMC1A, CD68, IMMP2L, CLMB, TUSC2, ARPC5L, NME1, TOP1MT, PRKAR1B, MRPL43, SERPINA5, TBC1D9B, TP53I11, EFNA1, PUDP, GUSB, ACP5, SMC2, HERC4, EIF2S1, CANX, PRPF31, GAL, GAMT, PPIF, BARD1, NPM1, MIS18BP1, EMC6, GGPS1, SYNJ2, OPHN1, TPM2, VGF, PPP2R5C, ARG2, TOPORS, ZNF880, MAP3K12, VCAN, TRIM28, DENND4B, BMS1, DPH3, NEMP2, HES6, CASK, SH3TC1, ADCY1, C2, CDCA7, OTULINL, SCO1, MRPS16, RBPMS2, PSMB4, YBX3, DKC1, ISOC2, NACA, SLC26A11, CFAP68, UBA2, MYOC, MDK, RANBP17, TP53, DSG2, ESD, CABLES1, JARID2, ENDOV, GALE, GALNT2, MAPK12, EIF3K, WASF3, ALDH1A1, TCF7L2, UBAP2, KAT6B, MCAT, PGP, TTC19, GPSM3, GPR161, LBH, SGO1, F2R, IL17D, BDP1, PDLIM2, CNTRL, VPS51, HOXA5, CLTB, SPIN2B, SNX8, DCP2, ZNF91, HSPA4, MYO1C, FMN2, NACC2, YDJC, MAP2K2, C11orf96, MLST8, HMGN1, SMYD4, TMC6, MRPL58, ZNF160, PLEKHB2, TUBG1, AGT, VPS26A, MBTPS2, NUDT8, TUBGCP2, RECK, GXYLT1, ORAI1, NCS1, CSE1L, ZNF667, IPO4, TUBA1B, RAB5C, CYB5A, CDC42BPB, MRPS27, PRKD2, ZNF331, SH3BP1, HYAL2, NPC2, ZDHHC4, ANKLE1, H2AZ1, SHLD2, CEP250, CTNNAL1, TST, GMPS, HSPA12A, COPRS, INCENP, MAGED2, CBL, ITGAE, CPAP, STX8, TATDN3, GLRX5, CCM2, COQ8B, ANXA11, IMPDH2, CAPN5, RNF207, PTPA, PLAAT3, REV1, XRCC2, LMO3, SEMA3F, CDK16, SUSD5, CALR, DGKZ, YY2, SMIM7, LDOC1, EIF2S3, ENG, GTF3A, MOB3B, DDX41, PPIC, MRPL12, IER3, HPRT1, PPHLN1, DMAC2, ZNF551, RAB3IL1, C14orf132, RPL13, TEX15, DNMT3A, GSPT1, MGA, SLC43A2, CHST15, CHTOP, SRRM2, ZRANB1, ARPC1A, SMIM1, HMBS, S100A16, SELENOP, TDRD12, COL6A1, POLR1G, CHD1, ARHGAP28, ITSN1, SSR3, IMP4, ACTN4, TXNL4A, PCBD1, GFER, RBFOX2, IQGAP2, SLC5A6, SESTD1, CBLN1, SLU7, DNPEP, ZFP62, LPGAT1, PIH1D1, HSPA2, PTP4A3, HDLBP, NECTIN3, LAMTOR1, ZNF853, FZD9, LCP1, SNRNP200, NT5C, H1-0, ATP1B1, P3H4, PLCXD1, TPST2, TLK2, PRMT2IP, INKA1, CRK, RPS9, RRP36, RFLNB, RPL18, RPS5, URI1, CSPG4, TAFA5, SAT2, EPB41L4A, ALDH7A1, CAMSAP1, NOTCH3, CEP57, USP7, NUDT5, COPZ1, TFPT, PHB2, TEX10, KRT18, ARHGAP21, ARHGAP42, NPM3, MMS22L, PIM3, TMEM176B, METTL8, TNFRSF21, UBB, HABP4, ZFHX3, SIGMAR1, ANP32B, ANAPC1, HDGF, SULT1C2, CCND1, DNAJC25, KCNJ12, SMIM10L1, ZBED1, POLR3A, GPCPD1, EIF4E2, SMARCC1, NAXE, JAG2, PDLIM7, RBCK1, AARS1, CCAR1, ENC1, PDHA1, IDE, PCNT, MDH2, TSPAN6, RANBP2, TIE1, FADS1, ZNF787, BORCS7, CHD1L, ZMIZ1, ZCCHC24, RPSA, RPUSD1, SH3BP4, RAB4A, SHISA2, REX1BD, STUB1, ELAC2, FKBP11, PDZD8, HMGA2, MYLIP, FOXC1, PPP2R2D, TOMM22, ARID3A, MPG, SPAG7, WDR11, KIAA1671, CHCHD10, POP7, EIF4ENIF1, CCDC144A, NETO2, PRDX6, GLUD1, AKNA, SETBP1, WDR46, PRR5, GALNT7, NOLC1, EXOC3L2, TTI1, SCAND1, RHOBTB3, CPNE1, GPR158, SULT1A2, ARHGEF2, MSN, VAV2, SPG7, CIZ1, MAP4K4, ANKRD13D, BCL2L12, DOK5, IFRD2, MMP15, EIF3B, RASAL2, MICALL1, ID4, PAIP1, IER5L, TMEM41A, EVA1B, KIF3A, EXOC7, ATAD2, FAM89A, FAF2, NEK6, CCNY, RNF20, RPUSD3, TPGS2, TMEM167A, CENPN, PEG10, ACO1, SMG6, ZDHHC12, FERMT2, NOS3, PREX1, RPUSD4, VPS53, EHBP1L1, MRPS12, TLCD5, DDX3X, ZNF281, ZDHHC3, GTF2F2, IARS2, MCM7, ZNF385D, HSDL1, RRP1, SMYD2, EYA1, CPVL, EVL, VPS35, UBN1, NBPF15, WDR45, MCRIP1, MIS18A, IER2, TMEM120A, DAB2, GTPBP4, MRPS25, APC, POLR1B, MGAT5, GDNF, LIN28B, DOCK1, CX3CL1, NOA1, TIMELESS, C1QTNF4, PLIN2, LRRN4CL, MPZL1, CADM4, ATP11A, FNBP4, HAPLN1, EXOSC7, CCNB1, TXN2, USP10, GPATCH2, PSAT1, ANKH, PCCB, PSMA7, SCCPDH, TNKS2, NDUFB11, EMC8, PSPC1, RPS6KB2, ZNF134, RHNO1, MACROD1, BAHCC1, TEDC1, STXBP6, C16orf89, ING2, BRICD5, UBE2Q1, CDK18, IMPA2, HIC2, PARG, JADE2, EHD3, HSD17B14, CTSC, TMEM160, COPE, PPP1R7, CPSF3, CPXM1, ERCC2, DDX50, BEX4, DTL, AUTS2, PHC1, TSEN34, PMF1, DNAJB12, IVNS1ABP, CMTM7, THBS1, UROS, AFAP1L2, BIRC7, MRRF, SOWAHC, AFDN, ADGRF5, LAMC3, DHRS4L2, ABLIM1, ATIC, BABAM1, DEXI, ATOH8, PGAM1, INPP5F, THAP7, DUSP15, E2F6, ZNF714, PAICS, ARMCX6, BAMBI, RFXANK, YLPM1, SLC38A7, PAPOLA, DENND10, SVIL, BOD1, DBN1, TSR3, NOP53, CBX6, MLH3, UBE2O, NDUFS8, SMARCB1, SLX9, HCCS, RNPEPL1, ALCAM, SIMC1, AMOT, PTGDS, CCSAP, TTLL4, RPS19, RASL10B, DBF4, SLC44A2, COL11A1, CES2, ROCK2, CHD8, MCAM, TF, FUZ, BRCA2, PBX2, WAC, FLCN, PTGES2, ATG101, SEMA6A, RRAGD, TNS3, EHMT1, CHD7, PRXL2A, SLC2A3, JDP2, EPN2, CAMK4, UFSP1, ITGB1BP1, ACAA2, ANKRD26, SERPINB9, MYO3A, MTA3, ASNS, CENPF, MMP11, CACUL1, ZNF182, TSPYL2, MTHFD2, BCR, GLRX3, OSBPL1A, HAGH, STOML2, PRMT1, RPL12, PEMT, GTF3C4, NEDD9, WFDC2, FSCN1, PAFAH1B2, KDM5A, FKBP4, TBX3, CYBA, EBPL, BRD4, SHROOM3, RNF7, SF3B2, CCNG1, RAB17, ZNF765, ZNF766, CHEK1, RPS3, ATF5, TKT, PYGB, CUEDC2, TOX4, UBAC1, CTDSPL, EIF5, SAV1, CALM3, SWI5, CTDSP2, ATAD5, FAHD1, PLCG1, GBA2, MRPL11, MOK, IGF1R, EEF2KMT, TOP2B, SLC35D2, NCBP3, CDC25B, CA14, RARS1, ZNF641, SURF1, PLEKHG3, ATP10B, JAGN1, REST, LYN, KIAA1217, NPDC1, TMEM106C, TRIM51, ETS2, PSMD2, CCT7, ALDH9A1, MAGEH1, PLTP, PACSIN2, BRI3, RPL10A, DDIT3, ACSF3, TACO1, MRGBP, KMT2B, RPL4, PDGFA, MIB1, XTBD1, PARL, RPL19, DHFR, YOD1, POLR1E, ACO2, CYRIB, LPCAT1, BAZ2B, PWWP2B, ISYNA1, DIAPH2, RPS16, LRRFIP1, HADHA, VCL, C1QTNF3, PANK3, ATXN10, DICER1, SMS, CTU1, CLCN4, ZNF587, RPS20, TOPBP1, FHL1, ACTR8, ABHD8, COMMD7, GRHPR, TBXA2R, USP51, CTBP2, EXOSC2, ZNF33B, UBE2F, GTPBP3, MPST, ASB2, PPDPF, MYG1, GTSE1, ETNK2, TM7SF2, MARVELD1, POM121, PCYT1A, C1QBP, SEL1L, PITPNA, ORC6, XPO5, TSHZ1, SORBS2, PPA1, FAM120AOS, CMBL, AFAP1, SYNCRIP, TXLNG, CREM, CINP, DCUN1D5, MAPKAPK2, RAB34, SNX5, WDR43, ETV4, RPL39L, ASMTL, OSGEP, ATAD1, GOT2, TBC1D1, FOXK2, CHD4, TM9SF3, RNASET2, TBL1X, TUFM, FLNA, BLTP2, TLK1, SELENOW, MGMT, TNIK, ENAH, BID, TFRC, KIAA0930, TRERF1, RUVBL1, VASP, ZNF581, PSPH, PHF23, DGKD, TET1, QPRT, SEC11A, GEMIN4, ELOVL6, METTL13, RPS3A, MRPS2, PRDX5, GPR143, CRELD2, RFK, CNDP2, TMEM255A, PDCD11, RPL7L1, TTYH1, AKAP1, ZPR1, RABL6, OBSL1, EML4, PAPSS2, NHSL2, CREB3, SLC50A1, ABHD14A, IGBP1, MCRIP2, UBE2S, ZNF618, PLCB4, CENPH, CCDC85B, SFRP1, RNASEH1, PSMG1, JAK3, SLC48A1, AIF1L, PPP1R14B, FBXW2, PMPCA, SLC25A39, SNF8, NME6, SLC2A11, ACTN1, COX15, USE1, LAMTOR2, RMND5B, DALRD3, NANOS1, STAT3, PHF19, COL5A3, FUOM, NUCKS1, PNN, SLC31A1, CNPY3, SDHAF1, CPM, ZNF672, SH3GLB2, GCSH, NOX4, NECTIN2, MTX1, ADRM1, DNAJC21, SH3KBP1, RPL7, SDK2, NR1H3, RTRAF, CAPN2, FKBP10, RNF26, CHLSN, RTN3, ZNF37A, UBE2L6, CCDC82, SNX18, NT5C3B, RAB11FIP2, EMID1, RAPGEF1, CCDC8, ITPKB, TNFRSF1A, NELFB, TSPAN17, YJEFN3, FXN, LAMA1, KBTBD6, ARL10, NDUFA9, TCF7L1, ZFR, SLC38A1, AKAP6, PYGL, NFATC1, ATP6V0E1, SCAF11, XRCC6, APOC1, SLF2, IFT54, SGTB, PM20D2, IL11RA, SERPINE2, NOL4L, WDR13, MGAT4B, SOX8, PICALM, DSC2, RASSF2, EEF1A1, ITGA9, WWC2, DLGAP1, CCDC137, ZNF813, LMNB1, BCL7C, PPRC1, TMEM98, SH3PXD2B, TIMM17B, COTL1, DPP7, MED11, SUPT16H, METRN, SSRP1, GPSM1, PMEL, VKORC1, CNPY2, RENBP, LCOR, MYL6B, OAF, FGFBP3, TMEM268, FASN, SLC2A4RG, KCNMB4, SLC7A1, GINS2, ARF3, SETD2, WASHC2C, WDHD1, PKN1, FANCI, MDN1, NREP, BRCA1, GOLM1, PPP4R3A, FEN1, PLEKHB1, GALNT1, SAC3D1, EMG1, NAA50, MYL5, ALDH1B1, CSNK2B, BTK, ATP5F1B, ECPAS, LRP6, EGFL7, PDXK, GAPDHS, EEF1D, SLC1A5, SFXN1, PCLO, KLF3, RIOK2, RPL29, SRFBP1, ACVR2B, ATF4, PEPD, CCNI, MXRA7, USP11, TRAPPC1, AHCTF1, PCLAF, METRNL, SAMM50, SSBP4, BNIP3, EIF3L, SINHCAF, NELL1, NR2F6, ENTPD1, ERAP2, LONP1, NKX2-5, TGM2, MLF2, CNOT2, LIMA1, EIF3A, HSPD1, LDHB, TMEM121, MGAT1, ZNF274, UBE2R2, PATZ1, CTCF, MRPL21, DEPP1, KLHDC8B, ETFB, MED28, BICD2, MYBL2, LTBP1, BCAS3, MERTK, GOT1, ZFTRAF1, DCTPP1, HK1, RPL7A, ARMCX4, BAX, NPAS2, EIF4G1, ZNF428, NBDY, PPP1R14A, SOBP, CNTNAP3B, TLN1, ACBD6, CTDNEP1, RETREG1, CMTM8, MINK1, BCL9L, OFD1, HELLS, PTGR3, ATP6V0A4, FKBP3, EXOC3, FANCA, NTAN1, LRFN4, TIMM22, ASB9, NUP62, RGS10, GPRC5B, MVB12B, CDCA7L, RAB13, COL14A1, RPL3, FBXL15, FTL, TGFBRAP1, TLCD1, CTPS2, ERCC1, RARS2, NQO1, VARS1, TRAPPC4, STK10, OXA1L, GGA1, JMJD4, SLK, COL9A1, LRG1, MID1, ANKRD11, DOK1, LPIN2, TRIR, CASP8AP2, MBOAT2, ORAI2, FTH1, TPT1, FOXN3, FBXO17, TNFRSF4, CCT5, MZT2B, HSCB, UXS1, PMP22, PWWP2A, SLC7A11, CRLF1, ADISSP, RPL8, TOMM20, TENM3, FXYD6, ARFGAP2, FASTK, CEACAM1, VOPP1, LRP3, RANBP1, PHAX, RACK1, RXRA, RSL1D1, CLTA, PARD3, DCPS, NSL1, PARVB, RPP25L, ACSL3, CEBPD, PSMB5, ABCD4, MTHFD1, ENTR1, GTPBP6, AKAP8, APEH, ZNF33A, DLL3, ASIC4, STT3B, RBM10, CAST, HAGHL, MYH10, RAB15, MSANTD4, RAB6B, NFRKB, TMEM141, ZNF580, TCAF1, KIF2A, JTB, TRIM24, TIMM50, BAZ1A, NMU, UNC13D, MIEN1, HSBP1L1, ZNF544, RDH8, MTIF2, GGA2, ATP5PO, ST3GAL1, SNRNP25, MRPS7, RARG, EFHD1, HDAC7, MXRA5, ABHD14B, SPDL1, PCGF2, CCNJL, MRPS26, TMED9, PHIP, COL18A1, GRK5, TOR4A, UBXN1, RPL14, ABCE1, CSF2RA, AHCY, HDAC10, CBX5, MCM3, PACSIN3, ZFX, TESC, METAP1D, CMAS, APOE, SMC3, UQCRFS1, CDC42EP1, TBCD, PPP6R1, SYMPK, DOLK, DCXR, TSR2, CDV3, RNF216, MPZ, PELP1, MCM4, VPS26B, PDLIM3, JAM3, BAG1, IPO5, HIF1A, SDHAF2, CCNB1IP1, SET, ADNP2, NME4, HIGD2A, GPR137B, RUNDC1, TNS2, NRP2, TLE4, POM121C, ENO3, KRT8, HIPK2, GALT, EPB41L1, CCN2, ZNF567, TAF15, EI24, MAP3K20, LAPTM4B, NRIP1, SPART, CAPN1, FBXO45, TMEM183A, NAA15, KIF5B, ARHGAP5, COL6A2, USP9X, PRCD, MEX3A, TGFB1, CCDC112, BRD3, RHOU, SDF2L1, HEATR1, GFUS, ERC1, HPN, CENPK, MLLT11, HPS1, NDUFS3, SPATC1L, CLCN5, IMMT, KLHL6, DTYMK, SLC25A11, SMUG1, AMDHD2, DDA1, N4BP2, OS9, AP2S1, KIF17, SACS, RPL9, SOX6, VDAC2, TPM1, CMTM6, PPP2CA, ENDOG, LRRC4B, SPNS1, PRKX, DDX21, CNOT6, ZNF587B, WIPI2, CARD10, PHYH, HAX1, CKS1B, RUFY1, IGHMBP2, PCOLCE, KDELR1, SIVA1, TOMM40, RABEP1, POLDIP2, FHL2, NYNRIN, STRA6, CHMP4A, ASPM, AXIN1, ATP1B3, EXOSC1, EPB41L2, ZNRF1, XPNPEP1, DLG1, EEF1B2, WAPL, AGAP1, MCM5, HIP1, PRTG, NEDD4L, GIGYF2, CNDP1, JUP, GSTO1, RESF1, TIMM8A, FOXRED1, PEX6, FXYD1, OGFRL1, CEP350, EIF5A, NFX1, PRR7, PRELID1, FBLN1, UBE2M, TMEM123, MCM6, CREG1, TRUB2, THOC5, ATP5F1A, NAA60, STC2, OXLD1, DNAH14, DUSP5, KIAA1191, RFC3, MRNIP, ZBTB43, ITM2C, JPT1

Column: 43018_2025_963_MOESM14_ESM.xlsx-ED_Fig_3i_ref_markergenesetl-Pozniak_Patient_specific_B
Genes (1008): GTF2B, C11orf71, SAR1B, CALM3, MCTS1, TIMM10, KGD4, BCAP29, AKAP19, RNF114, EIF1AX, PHC3, FARP2, TUSC1, L3HYPDH, POU3F2, SSX2IP, GSTP1, CTBS, PLIN2, ATP5MJ, OSBPL10, AZI2, GABARAPL2, SEPHS2, DUSP23, ITGA3, TRPM1, MRPL54, LDHB, NPC2, NDUFA12, ARV1, FKBP5, PAIP1, PLCL1, TMA7, POLR2K, ST3GAL6, RARS1, C14orf119, CARD16, ATP6AP2, RTRAF, EIF3K, NUDT1, NDUFA1, EMP2, VANGL1, CCDC71L, FAM174A, FAM229B, IFT43, CDC50A, PGRMC2, NUDCD2, COPB2, HPS3, MCUR1, NDUFAF3, ARSG, OAZ3, EMC3, TAF9, TOB1, SNCA, ABHD10, CBR3, PTTG1IP, ZNF106, GLRX2, AASDHPPT, CCDC90B, CYSTM1, BCAS2, IFT25, CEBPD, PAK1IP1, ASRGL1, GALNT10, PSMC2, NHSL1, MOCS2, STX7, CTSK, C6orf120, RABGGTB, CDV3, ISCU, PHB1, TAF10, PHLDA3, TIMMDC1, MRPL17, CLINT1, NRP2, FHIT, LITAF, NDUFAF2, DERL2, PIR, NFU1, PTCHD4, SAP18, DCBLD2, SSR3, ORC5, GYG1, LGALS3, NT5DC3, NCK1, COX6A1, EOGT, PLEKHA5, NACA, YBX3, SULT1C2, RAB32, ADGRG6, PIGP, GPRC5C, PPIC, PIK3CB, RANBP6, MTPN, TMEM126B, PEX39, BOLA3, CDK2, NNT, NTNG1, TRIP11, PRELID1, ALDH9A1, COA6, NDUFS4, ARHGAP18, DIPK1A, SLC25A27, VPS29, PIGH, COXFA4L3, NDUFB6, ATP1B1, AP1S2, NHP2, TMEM9B, SELENOK, ZNF226, MT-CYB, EIF3M, TSPAN10, EPAS1, RAI14, COX7A2L, SYNJ2BP, NDUFB11, ABCB5, B4GALT1, DCTN3, SNX10, MYG1, EMC6, HNRNPH2, SPCS2, NT5DC1, ANXA5, SYNE2, CRYAB, NPM1, ALG5, CLIC1, NNMT, GPR37, VEPH1, CYB5R2, MT-CO2, ABHD6, APH1B, MRPL40, MAD2L1BP, ATP5PB, FBXW11, WDR41, DHRS7, DECR1, IFT22, PSMD6, HEBP2, CD59, TLR6, TBC1D7, IFT57, TIPRL, IQGAP2, CCDC126, MRPL36, RNF168, GTF2A1, IFITM2, H2AZ2, NEK7, ZFYVE16, OARD1, KCNN2, GMPS, ELOC, SRRD, CGNL1, LRRFIP2, PIGK, ATP5MG, IGBP1, EXOSC7, HEBP1, VTI1B, DPY30, SRPRB, SPATA6, TMEM126A, DUSP6, DTD1, KRR1, TPM1, MRPS9, ATP5MC3, MARCKS, ARL1, HOXB7, NDN, HLTF, SCOC, C21orf91, SCAMP1, GASK1B, ZNF654, C1GALT1, CNBP, MME, AMOT, TOMM20, MRPS10, SSBP1, ZNRD2, TRIM52, ZNF322, POC1B, CDKN2A, SLFN5, SLC25A5, S100A1, MRPL47, ARPC1B, NBDY, PALLD, PFKFB3, FMC1, ASAH1, SH3BGRL, IL13RA2, TES, MTHFS, UQCRB, TMEM223, NUDT16, COX5B, CKLF, TTC1, SDHAF3, FHL2, PPP1R10, GTPBP8, USP51, PSMA5, SPCS1, CCNC, AK3, PSMB1, NAXE, TCP1, SMIM13, CFL2, COX8A, COA8, FYB1, ITGA7, VPS41, APP, SDHD, CPEB4, MNAT1, MRPL33, HEPH, LYPLAL1, DYNC1H1, TMED10, FAM162A, TM4SF18, PAPOLA, UNC50, CCDC107, QPCT, CHL1, SSB, UBE2A, BRIX1, CTDSPL, SF3B6, PBDC1, SMIM10L1, TRIM9, DDX24, GFM1, RPL27A, CD82, TPRKB, H2AJ, CES1, POLR3G, ATP6V0E1, CXADR, COPS8, LXN, COX20, LYSET, SMPDL3A, NIPSNAP2, ITGA6, DNAJC13, MAP3K13, SLAMF1, ESD, TGFBRAP1, ERBIN, BAIAP2L1, COXFA4, MED7, SLC26A2, TMBIM4, NES, FKBP2, PTPN12, NUPR1, JAZF1, UBA5, ATOH8, GPHN, MGST3, BUD31, ARL6IP5, CEP15, UBE2H, NT5C3A, DOCK10, TM9SF2, HUS1, MAGOH, STARD3NL, C11orf58, POMP, PEBP1, PHYH, S100A11, SERPINF1, FCGR2A, GHR, LONRF2, BEX3, NDUFS3, TRIP6, NDUFA2, RIMOC1, POGLUT1, AZGP1, UBFD1, RNASEH2C, TYW3, KIF6, MRPL34, PDZD11, XRCC5, COX7B, RASSF8, STAM, C1D, ERGIC2, PEX2, BCL2A1, KRT10, CBR1, CRBN, ID4, CLTB, HIF1A, FDX1, BLVRB, RPS23, DDX39B, NAA38, TCEAL4, HMGN5, FMN1, NUCB2, COPS4, CHMP5, UTRN, BHLHE41, BLVRA, MCOLN3, ATP5F1C, NIN, FNBP1L, NOP10, DCTN6, VAMP2, ROPN1, MITF, NAA10, LONRF1, H4C5, CILK1, PLK2, CYP39A1, PPP1R7, NARF, SKP1, CHURC1, NDUFA3, NUDT5, LAMTOR5, HEXB, FUT8, CINP, SNX2, PDE10A, SNX7, MELTF, CERT1, IFI27L1, NIBAN1, MSN, F2R, HINT2, TMEM59, MRPS18C, SEM1, NDUFB3, ATP5PD, CCT6A, CSF2RA, MRPL22, SRI, UFL1, MRPL18, SWAP70, PSMA3, ZNF277, FLOT1, GNG12, PSME2, TMEM14A, PIN4, COPS9, L3MBTL3, ENPP1, ABCB7, FKBP9, NDUFAF4, ARMC10, NDUFAB1, TRAPPC2B, CUL2, TMEM242, LSM3, PLCH1, FABP5, TSLIG3A, WIPI1, MRPS33, NDUFB5, DNAJC19, THOC7, CAST, SLC16A4, PCDHGA10, MYNN, DCPH1, EIF2S1, RNF7, CCN1, TSEN15, RRP36, SLC11A2, HRK, GXYLT2, MT-ATP6, SLC38A6, NOPCHAP1, TMEM167A, AGPS, PFDN6, CISD3, MRPL21, BTF3, PPP2R5C, MCEE, PLGRKT, SREK1IP1, RNF145, EXOC5, EIF2A, CHCHD3, TLR1, FAM114A2, NSMCE1, ST7, VAV3, CD58, BECN1, PPP1R3B, SELENOM, EIF2B2, MRPL57, NEDD8, ATP6V1A, AP2S1, COX4I1, RNF181, GNPTAB, NDUFB8, DPYD, S100A7, TIGAR, TAX1BP1, NDUFC1, TRIM51, BTF3L4, LYRM2, OSTC, SNX6, GPR137B, IGSF11, DLD, ACSL3, UBLCP1, PDHB, MORN2, SNAPC3, NDUFC2, GON7, SLC24A5, MDH1, H1-4, GPN3, SLIRP, CARMIL1, ECI2, SCFD1, GTF3C6, BFAR, THUMPD1, SNX8, SMIM26, DUT, IFI27L2, COPS2, SCML4, ORMDL2, NDUFA6, FGGY, CSNK2B, ALDH1L2, CWC15, DMAC1, SGCE, SRA1, RPF2, OSTM1, ATOX1, H2AC20, STT3B, CSNK1A1, RMP64, RYK, TPT1, THUMPD3, GATM, CD200, RAP2B, SCN1B, SEL1L, FAM177A1, NOL7, COMMD3, ARHGAP5, NDUFB4, SRSF5, BRI3, TXNDC9, CREM, RASSF2, CCNG1, TMEM147, RPL35A, MANF, TRIM23, PDE1A, HDDC2, ATP6V1B2, ABHD14A, PMP2, EIF3L, UQCR10, DAB2, LGALS1, TAF8, HHATL, CEP63, PET117, CTHRC1, ELOB, PDCD10, TTC7B, PON2, TMEM161B, DHX29, LHFPL2, PAWR, BCL2L1, ACYP1, ARPC3, RNASEH2B, REXO2, S100A13, MPC2, LACTB2, OPHN1, ATG3, CHCHD2, UCHL3, PLEKHH1, CD2AP, DNAL1, VBP1, MLANA, ERH, BPGM, G3BP2, SPRY2, LAGE3, METRN, ENTHD1, PSORS1C1, SEC61G, TFDP1, CA8, SRPRA, MRPL44, ATP1B3, RPA3, DNAJC1, NGLY1, MIX23, SF3B5, ATP5MF, ETFRF1, CNIH4, PARN, TIMM8B, MALSU1, RPL24, EVA1C, RPS4X, LIG1, SELENOT, CDYL, PHACTR2, PTS, ISCA2, UQCC2, TPK1, BET1, NDUFB2, PPT2, EYA1, NUDT9, MCAM, CD47, SNX3, EMC7, UBALD2, UGT2B7, C19orf53, ALDH6A1, TPST1, STK32A, FIS1, NFKBIZ, POLR2H, S100B, HSPA4L, IFITM3, HIBCH, CFI, DMKN, BLOC1S5, MAGEH1, ROPN1B, BEX2, HNMT, SMS, BTG3, HMGN3, NSD1, NDUFB10, COX7A2, PRDM7, SLC16A7, EPHX1, CCND1, PLSCR1, DAD1, ARG2, IGF2R, SERP1, RPL36AL, KLHL9, GPRC5A, PGM1, IFI16, TPMT, RPS14, DBI, ETV5, S100A6, TDRD3, VPS53, SQSTM1, COX6C, NDUFA9, TSPYL1, FAM167B, PERP, TSPYL2, RPS27L, PIP4P2, TRAPPC2L, NARS2, TBC1D4, HSD17B8, ETFB, REV3L, TWIST1, AIG1, RAB27A, LSM5, CLIC2, HAGH, SLITRK5, RBM22, ATP5PO, RPS10, RPS25, FH, DDT, NDUFA11, FAXC, TRNT1, CENPK, TMEM256, MAGOHB, HSPB2, METTL5, CADPS, SATB1, ATP5MC1, RRP15, LYSMD3, UQCRFS1, AKAP12, ATP6V1C1, TMX1, PRKD3, DOCK7, SEC62, RDH5, MSRA, CHMP2B, MOSMO, ALDH1A1, RAP1A, EIF5, SERINC1, RGS12, CAV2, MET, RPL22L1, NME1, S100A16, SNRPE, IL6ST, HPF1, SBDS, TOMM7, BPHL, IMMP2L, SLC38A1, TUSC2, SNRPN, COMMD1, MTAP, TXNDC17, DYNLL1, CHCHD6, NSMCE3, COPS5, CROT, CALM1, PLA1A, PPA2, HES6, FGF13, REEP5, FABP7, SLC61A1, GDF15, MREG, ASB4, EIF2S2, ZCRB1, LGMN, RWDD1, RAB7A, SERPINB1, HEXIM1, GPX8, MT-ND2, ASNS, PSCA, GPRC5B, ATP6V1F, LIMCH1, CPNE5, NDUFB1, POLR2J, COX17, WWP1, ARF3, DHRS4L2, TLK1, ECHDC1, RAB6B, ATP5F1E, SYNCRIP, ZFP57, TKT, NAA50, NUDT2, MRPS22, LYST, ARL15, HAX1, LACTB, AHNAK2, COA3, SULT1A1, NPL, EEF1E1, RAD1, CHPT1, TAF7, KAT2B, MBD4, PCMT1, DERA, PCLO, CD63, NDUFS6, ZDHHC2, BCKDHB, SUCLG1, RBM3, ATP6V1D, LEPROT, MRPL3, PFDN5, TBCA, THAP5, VKORC1, SYTL2, ARLN, SMIM30, KIF5B, MMADHC, SNAP23, SMIM10, TRAPPC4, COBLL1, CHMP2A, COMMD2, MRPL51, KCTD20, CDH1, ZNF697, OST4, CMC1, DCPS, COA1, RPL26L1, ATP5PF, EEA1, CSTB, UNC5CL, SERF2, LRATD2, CCN2, PSMB6, MRPL52, CHM, MDFIC, RAB17, CGGBP1, GUCY1A2, PROS1, ZCCHC9, DPH3, COX7C, PEG10, ANAPC10, FAHD2B, ELP5, PRR7, PGK1, TRMT112, PFN2, MRPL13, CXorf38, PAK1, RPL26, SLC45A2, MPDZ, TULP4, RNF13, GLRX5, CCS, TMEM14B, BBS5, UBC, ARPC1A, EVA1A, MFSD1, GTF2H5, ELMOD2, YIPF6, POLR2L, RAB13, PMPCB, RXYLT1, MPC1, NDUFA5, COPG1, SEC11C, TMBIM6, SRP54, ACOT13, SMIM15, SRP9, COLGALT2, ZBTB38, EIF1B, RGS14, CD55, SUCO, TMF1, PSMA2, MAP9, PLAAT3, EID1, NRROS, DTX3L, ITPKB, ACTR10, GAPDHS, EPB41L2, SERBP1, AP2M1, GNS, BUD23, GOLGA5, MRPL32, CCL28, FUNDC1, SKAP2, AK6, SFT2D1, IL33, PARL, PELO, GYG2, HOXA4, PPP4R2, HSD17B14, MTLN, SUB1, C5orf22, LSM8, HIKESHI, DNAJC21
